Paper: PMC12618612
Source: Rummagene, which extracts columns of genes from supplementary tables. Genes are given as human symbols even where the study used another organism, and not in the table's order.

Column: 41598_2025_23723_MOESM1_ESM.docx-0-Genes
Genes (32): MAP2K1, SOX2, ESRRB, POU5F1, NANOG, PRDM14, MAP2K7, BAX, SALL4, MAP2K2, GATA3, GFAP, GAPDH, MAP2K6, MAPK1, MAPK8, MAP2K4, MAPK3, BRAF, TAGLN, TP53, FOS, NRAS, MAP3K11, TFCP2L1, GATA6, MAP3K1, MAP2K3, SOX17, FGFR2, DUSP9, LIN28A
